Paper: PMC3203169
Source: Rummagene, which extracts columns of genes from supplementary tables. Genes are given as human symbols even where the study used another organism, and not in the table's order.

Column: pone.0026823.pdf-0-Unnamed_0
Genes (5): CNR2, CNR1, RPL19, NAAA, FAAH
